Paper: PMC7442335
Source: Rummagene, which extracts columns of genes from supplementary tables. Genes are given as human symbols even where the study used another organism, and not in the table's order.

Column: sbz066.nxml--Parameter
Caption: Group differences in synaptic connectivity parameters were assessed using repeated-measures ANOVA (left columns of **table 2**)  Group Effects on ParametersG4G7G6G12G8G9G11G5
Genes (5): GPANK1, CLIC1, C6orf47, WHR1, MSH5
